Gene lists read by software from the paper's tables and supplementary files (Rummagene). Names were converted to human gene symbols, whatever the organism studied; row order is not kept.

Genes (24): PICALM, SORL1, RAB38, ZCWPW1, CLU, CELF1, APOE, HLA-DRB5, EPHA1, MEF2C, TMEM106B, CD2AP, BIN1, ABCA7, CR1, INPP5D, NME8, PTK2B, MS4A6A, BTNL2, FERMT2, CD33, DSG2, CASS4
Column: v1.xml-Table_3-cQTL

Paper: PMC6942643
